Paper: PMC10901511
Gene lists read by software from the paper's tables and supplementary files (Rummagene). Names were converted to human gene symbols, whatever the organism studied; row order is not kept.

Column: elife-85235-supp5.txt--gene
Genes (8): BRCA2, CAMK2N1, CASP7, CBLN3, MUL1, PRIM1, PTGR2, SPATA20

Column: elife-85235-supp6.xlsx-Sheet1-Gene_ID; elife-85235-supp6.xlsx-Sheet1-Gene_symbol
Genes (6): ANAPC4, CEP68, HAUS8, HSPB7, KAT8, RPUSD4
